Paper: PMC11117584
Source: Rummagene, which extracts columns of genes from supplementary tables. Genes are given as human symbols even where the study used another organism, and not in the table's order.

Column: biomolecules-14-00513.nxml-Table_1-Glycan-Modifying_Enzyme
Genes (5): FUT2, FUT8, NEU1, ST3GAL3, ST6GAL1
